Paper: PMC8490730
Source: Rummagene, which extracts columns of genes from supplementary tables. Genes are given as human symbols even where the study used another organism, and not in the table's order.

Column: Table_2.xlsx-Sheet1-Unnamed_5
Caption: could be positively regulated by IGF2BP3 were downloaded from m6A2Target (http://m6a2target.canceromics.org) and shown in **Supplementary Table 2**  m6A2Target-analyzed genes that could be positively regulated by IGF2BP3  Click here for additional data file
Genes (1942): PPP4R2 EZH2 SALL2 RNF43 PIEZO1 NOTCH1 KCTD10 STAT3 SETD5 MMP24OS MICAL1 FGD1 NEO1 ZSWIM4 ACSS1 QPCT AGAP1 GPATCH8 CELSR2 SIMC1 TMEM115 UNKL PRMT6 DDX20 NUF2 PCID2 RAMP2 ZNF775 S100A16 LAMP1 CLDN12 KLF10 UHRF1 UNG MYEF2 ABCA3 CAMTA1 TSPAN3 TRIM28 SRSF7 B4GALNT4 TES SESN2 MTCL1 FIRRM TDG GABBR1 LRFN4 CSF1 KLHDC8B GNB1L PAQR5 SUSD1 PRPF4 FKBP4 LTBP2 STRIP2 CHST3 KLHL18 DOT1L MCM2 CAMSAP1 CACNB3 TUBB3 COCH KLF6 PCLAF SIM2 PRMT2IP TRUB2 OSBPL3 KRT80 CORO6 E2F8 DDX31 MRPL9 PTMA CRIM1 NPLOC4 HIRIP3 CENPH ELOF1 FGD6 ZNF319 MED27 NME1-NME2 PBK TRIM36 MTFR2 NOP9 DCBLD2 STMN3 PAXX NBEAL2 TICRR SPC24 METTL9 TLR4 SLAIN1 GATAD2A DRAP1 PTGES3 CAVIN4 CLBA1 NRP2 AP4B1 VARS1 TAF1A PTPN11 SYNM PLEKHB1 LFNG ZNF614 SEMA6A SPOCK2 UBD TCOF1 GPR153 AKAP13 KLHL17 DPH2 ITPR3 RBP7 FZR1 TERF2IP VPS26B U2AF1 FCHSD2 NSUN5 TRIP10 HSPA1A DBN1 FUBP1 CEP89 CEP68 TMEM167A MAPK8IP1 NEXN SLC25A32 TFF1 S100A3 FIGNL1 NFE2 IPO5 POLG CAMSAP2 UHMK1 TOPBP1 CD83 MED20 PPWD1 SMTN RNPEPL1 ASIC1 MCM6 NACC2 HS2ST1 SAMD1 SPC25 CCDC9B ZCCHC10 UBXN1 MGAT5B MRPL11 COPS6 DDIT4 CHCHD6 POMK RRAS ADCK5 MIEF2 SMARCC1 ZEB2 LMNA REXO2 GPC2 FKBP1A SNAPC1 GRWD1 CHD5 C4orf46 PLA2G15 RFC4 ASB13 IL17RD SPR ELF3 GJC1 RIPPLY3 LRRC45 CCR7 CYP24A1 NMB CDKN2B BCAN FOSL1 ADARB1 EIF2B2 HNRNPA1L3 FCHSD1 RFXANK DLG3 KRT19 OR2I1 ARSI RNGTT PAEP ZER1 ASPH ARID3B WDR62 PLK1 ITGA10 BIN1 DYNC1I2 UBE3D CSRNP2 NAPRT RAVER1 PACS1 EXOSC10 CCNJL TBC1D16 CHTF18 CNP DPF1 TRIM35 CNBP PPP2R1A KIAA0753 UTP14A CA14 MAD2L2 TTC27 SDHAF4 TEX15 RECQL4 RBX1 HSPA6 TMEM43 GPATCH4 TRIM66 ASH1L TAF1B ZBTB20 CDK5R1 GNA13 MAPK8IP2 PANK2 WDR45B AQR ICAM1 NPHP4 PLSCR4 TIMP3 RFLNB CENPQ ZC3HAV1L ATG4D GPSM3 KIF24 KDM4B SHROOM4 FOXK1 NECAP2 MKI67 TIMM10 NOP14 NSUN2 CDR2L GPRC5B URB2 SLC41A3 GPR137B STARD3NL TUBA1B TMED8 PKP3 MSN MED7 TRIM37 RPP25L CREB5 ASRGL1 PTAFR MACROH2A1 MGAT5 CMTM3 FRYL ECT2 E2F1 ASF1B KLK6 CENPP MTURN POP1 LPCAT1 ANKRD52 TMEM18 CDK6 SNN HAUS2 CIT CC2D2A C1orf226 NELFA GMIP LYPLA2 HNRNPA1 MMP14 CRLF1 CENPE TCF7L2 TUBGCP5 SNX22 ETV3 CRAMP1 DEPDC1 PCBD1 TARDBP RUMY1 STARD7 ATAD3A ZNF232 OIP5 SAMHD1 CTHRC1 SRSF1 NFKBIL1 PANX2 CEP55 PHC2 OAZ2 NEK3 RBM8A PLK4 TMEM41A FHL3 CDC25A TRIM32 CCNG1 LSM14A TMSB10 FCGBP JOSD1 POLE4 MCAM CRIP2 PCNA SOCS2 HSD3B7 PABPC4 ZCCHC17 VCL RNASEH2A APEX2 CENPI NGFR SLC2A8 HS6ST1 ZNF48 CHERP BIN3 RHOBTB1 BZW2 SLCO4A1 RTN2 HES2 RAB11FIP5 FBXL12 TEDC1 TEAD2 DTL CCDC77 SACK1D CD151 CLDN6 PRICKLE4 RBL1 ZWILCH PITPNM1 LTB CDK9 THNSL1 SINHCAF ZNF639 SLC26A9 MICALL1 TBC1D13 NCKIPSD TTF2 TUBB HAUS7 YWHAB GINS1 GPR137 TRMT10A DNAJC30 ZNF281 CCT5 HRNR NDUFAF4 ARHGAP39 ADSL TRAPPC1 UBE2N MPZ GIPC1 TTI1 CD2BP2 FANCI PDCD11 GPC1 RELN EXOSC6 FOSL2 TESC FAM241A PLSCR1 BTBD3 ZGRF1 TEDC2 SEMA3F DNMT3A PLA2G2A SEMA4C OPRL1 PHF19 ZNF827 SPECC1 BIRC7 DUSP5 NAF1 ADA SUMO3 ARL6IP1 UTP20 ZFHX2 ZNF432 MXRA7 OAF AGO1 MOCS3 EML4 TMEM59L WFIKKN2 PIMREG METAP1 GRB14 ZUP1 RAC3 SULT1C4 RCBTB1 TRA2B GATA6 TACC1 SELENOW CDCA3 ALKBH2 NIPSNAP2 RRM2 DHX35 RPIA ASAP2 DYNC2I2 PRR11 SKA3 SMAD5 MRPL37 PKMYT1 ELK3 PDCD6 TMEM164 LIMK1 APC CABYR CDCA4 HOXA5 SLFN5 CXCL8 SURF6 HSPE1-MOB4 FILIP1L OTUB2 RRAD IGSF8 GYG2 ACTR3B KIF2C HMGB3 FASTKD4 SNX15 PHLPP2 RPE BUD31 GLCCI1 NUP107 FAM171A1 SDC3 TNFAIP1 RNPS1 UBE2I RNF111 TMEM165 CHST15 ADAMTS7 ODAM TXN2 NOTUM DDIAS IL27RA VCAN UBE2E2 PARPBP ARRDC4 CDIPT SCN1B LTBP1 RANGAP1 BMERB1 LARS1 PDLIM7 DDHD2 SHH HAUS5 SPRED3 ZNF695 RPS3 ZNF503 SLC2A3 RMI2 AEN TELO2 RAD51 TSPAN5 TRAF3 ZNF668 TTYH1 FKBP8 RIPK4 SCAF4 TERT CKB FANCE FERMT1 CORO2B DSCC1 SLF1 POM121C AMPD3 LDAF1 RASGRF2 ACOT7 FBL EXOSC4 ZG16B NOS1AP AKIRIN1 C6orf132 RAP1GAP2 BARD1 PLB1 BAHD1 RCOR1 TMEM201 SLC66A1 HOMER2 POLR1G DNM1L CDT1 PUS7 RMI1 CCDC28A GTSE1 NMD3 NES NUDT1 S100A4 PIF1 LMNB1 JCAD PITPNA MPP2 FLAD1 GPT2 SMN2 TIMP2 KPNA3 DDX28 POLR2L DDX21 GGT5 TIMP1 NDC80 SYPL2 ZNF581 ETV5 DHX37 PBLD NCAPH CENPW UBA1 AKAP8 TMEM127 SLC6A14 AMER1 NANP INCENP LSM11 SLC22A11 ARPC4 EMILIN3 KNOP1 ABTB2 WDR46 MYADM XRCC3 FAT1 ATAD5 CPNE1 ERG28 RBL2 TMEM54 IFITM2 ANKRD13B SETD7 RAD51D ANKFY1 ITIH4 MAP4K4 MRPL36 EIF2S1 CBX2 CD300LB MMS22L GRN NR0B2 GLRX5 GRPEL2 CDH24 ARF3 PISD TIPIN TRIM47 SPA17 LRSAM1 ID1 SH3PXD2B NKAIN1 SALL1 OSR1 TGFB1I1 PFKFB3 TGFBR2 MX1 TUBB2A SLC39A10 DNAAF5 GTF3C1 THBS2 PA2G4 KIAA1671 ZBED4 DNAL4 C18orf54 ALS2 DNMT3B SPTLC2 PRMT1 PTPN9 FBN1 INHBB RCC1 CCND1 TCF20 OLFML2A PPRC1 SNX12 GSDME GSS AP1S1 CDC50A NCKAP5L UQCR10 RIOX1 TOMM22 PDCD7 CCT7 TPM4 NEURL1B RGPD5 MAT2B TMEM101 KBTBD4 PACSIN3 MSX1 ADISSP NADK HBQ1 CCN1 HAUS6 MRPL20 ADPRS SRARP DYRK1A AGL RNF41 KCNJ10 OAS3 RCCD1 PIGC LYAR CUEDC2 PIAS4 SNAPC4 WDR76 BRCA2 CTPS1 TROAP NPDC1 ZNF436 SGO1 ZC4H2 PLXNA1 FAM111B NCF2 VASP UGT2B11 FAM53C SCRIB MYL12A PDLIM4 MTBP ANP32B TGFBR3 ZFP36L2 TATDN3 RPL22L1 TMPRSS2 LSM14B ACTA1 KIF4A CTSE FECH NFE2L3 RPS6KA4 CSTF2T MRFAP1L1 WNT9A MARCKSL1 TMEM234 IGFBP2 TCTN2 C12orf75 KREMEN1 STAG3 EPDR1 ODC1 CDYL2 DENR RNASEK NOS3 LAPTM5 MARK4 MAGEE1 FBXL18 IP6K1 POLE3 RRM1 ADCY3 TRIM29 LMNB2 KIAA1549 ZMYND19 POLR1C UBL7 SOX8 BUB1 HUNK HTT BCAS4 SCN7A PARVA FJX1 NOTCH3 VRK3 WDHD1 EXOSC5 TOP1 PLCD3 MIS18BP1 TSR1 CSRP1 HMGB1 NUSAP1 CNNM4 SMC2 STX2 TNFAIP3 ISM1 PAPSS1 PPTC7 TXLNA CENPU YY1AP1 SNRPA METRNL LSP1 C1orf35 RAD54B GLCE DTYMK PTPA FHOD1 TBPL1 RBM24 KLHL14 NARF IPPK HDHD2 HAGHL PSTPIP2 GEMIN4 TNFSF14 CANT1 SETD3 WDR77 GET3 LRRC42 ARHGAP11A DRC4 E2F2 TIE1 C6orf47 DNAJC9 UBE2S CAVIN2 JPT1 HAUS1 DKK1 KIFC1 CDCA5 POLA2 ARMC8 MCTS1 H2AZ1 SHCBP1 STRADA POLE TOMM34 SHKBP1 ITPRIP GYG1 TACC3 PLK3 KIF7 AUNIP PLEKHJ1 LATS1 EIPR1 OTULINL FLRT3 TOP2A KLF5 ING1 PLAA RSBN1 MAGEF1 ZHX1-C8orf76 MRM3 ARHGAP23 MVP BICD2 ETS1 APP ITGA2 RTL8C TOMM20 CDKN3 SAC3D1 PLK2 NANOS1 RNF157 PLEKHG2 XPO5 TK1 BCL9L IL32 NDC1 PXYLP1 SIRT6 TAF7 HSPA12A CSE1L PHETA1 SNX18 RHBDF2 LRRC73 SPHK1 NEIL2 AURKA USP25 CARMIL1 HOXD1 CCT2 CCNA2 RAC1 ITGAV RNF25 BAG5 CDK4 DLK2 PRKCD EIF4A3 EGR1 MKNK1 RBP1 BCL10 RARG PIGM PGGHG NUDT14 CEMIP SF3B4 TBX3 GREB1L LDLRAD3 RBPMS2 FOXM1 BAHCC1 RGS19 CTTN DNA2 POFUT1 GAREM2 EXOC8 PSMC3IP UTP15 PARN MFAP2 DESI2 RCOR2 UBOX5 TBL3 MAPT PTTG1 KDM4A GNL3L ENC1 PCBP4 TAX1BP3 KDM3B ESPL1 CORO7 ZNRD2 ARF1 ANKRD18A SMG7 TXNRD3 KIF18A ESCO2 KPNA2 MISP QSOX2 YARS2 MT1E CENPK PAN3 FAM171A2 DYNLRB1 LAS1L CYB561 PCIF1 ARL8A CADM1 STIL AXIN2 CHST6 SVIL SLC12A2 FHL2 ACER2 HSPB1 USP42 KAT2A BRI3BP EIF4E2 FBXO33 HSP90AA1 TRIB2 FRMD5 IL11 TPX2 SBNO1 FNDC10 IGFBP7 TUBA1A ABCC5 PDGFA AGRN ESS2 PKN3 WEE1 AFF4 KDM5B INIP DDA1 DPYSL4 DCAF15 SMG6 NSD2 WNK2 MT1X METTL3 WNT7B NFKBIE EPPK1 VCF1 WRAP73 DGKQ TRA2A SPRTN STX6 RIPOR1 KLHDC3 TUBB6 TMEM250 RASSF8 GGA3 SBF1 MAP1B HMCES MAP1S AFAP1 SH2D2A CTXN1 YWHAH GOLGA7 CIRBP ATAD3B KRT8 DDAH2 ELAC2 TARS2 TADA2B MIF KRT18 LARGE1 FAAP100 PKM MAD2L1BP LPCAT4 CRLF3 MERTK FAM168B PLEKHH3 TFPT OTX1 SMS KNTC1 HINFP TMEM132A IGFL4 JARID2 PFAS HELLS PNMA8A PLEKHA2 RASL10B TLE5 MIXL1 SASS6 CD8A CHMP4B STAR MBOAT7 CIAPIN1 SPDL1 REEP4 ELFN1 ZWINT WDR73 MYC ASPNAT CAP2 CENPM SCYL3 LRRN4 RAD51AP1 PITPNC1 TEX10 RHPN2 RBM38 ABR NCAPD3 SRSF3 UXS1 SERAC1 EEF1A2 ZNF618 WDR90 AGBL5 STRN4 MRPL52 PWWP2B GAS2L3 PLEKHG3 CNN1 ARRDC2 BAMBI FRMD6 BLM ZNF551 PLIN3 TDP1 PPP2R3B KIF20A TADA3 LUC7L TP53 OTUB1 IL34 PMS2 MCM10 LAD1 GPR161 IGDCC4 TNIP2 PIK3C2B PIERCE1 MND1 ABCC1 MAPK12 SLBP FBLIM1 TNFRSF19 GDF15 SGO2 HMMR DIRAS1 GINS4 MMS19 RPP38 ANKLE2 ALDH3A1 NOD1 TPM3 IQGAP3 TUBB2B MICAL3 E2F5 BRSK2 MCM4 ARHGAP11B PLEKHO1 KLHL11 PRMT2 FBXO34 KLHL9 SLC75A1 PALLD USP2 IFRD2 GGA2 B4GALT5 DEPDC1B NKX2-5 TPBG NRBP1 AGO2 BUB1B ATP11C SLC30A3 MYBL2 SLC4A7 MTFP1 MSH2 TMBIM4 HAMP OSGIN2 MPI TRPV2 CTDP1 LCK KRT23 MAP7D2 MROH6 E2F7 RESF1 BBS2 PINX1 UBE2C CCDC88C LDLRAP1 TMEM102 TAGLN SPNS1 RIMOC1 DCAKD PMEPA1 KIF21A CCND3 GINS3 MCM8 TMSB4X PIGQ CENPA CCT3 IGF2BP3 P2RX5 GATB FOXJ1 ATP11A SLC27A4 ANXA3 KCNH2 BCL2L13 TSPAN14 PHLDA2 RABGAP1 RPTOR TRIP13 FAAP24 FADS3 ABRAXAS1 PGM2L1 BLACAT1 CDKN2A SYTL2 CLSPN MIS18A LIMK2 SBK1 MEST DKC1 CDC5L CAMK2G BCAR1 RERE PPP1R12A ABHD17C ORC6 SIRT1 PAK1IP1 ADAM19 RTF1 RRP1 SKA1 CENPT TMEM183A CDCP1 CHAF1A CHPF2 PRTG GATA2 NDE1 SCAMP4 RPS9 ABCF1 GRB10 AURKB HSDL1 ATP8A2 RRP1B POLD1 RAB31 SNRPD1 TTK CSNK1G1 TMEM245 MEX3C AGPAT2 GRSF1 PLEKHG5 PCDHB8 CCDC97 SESN1 MRTFA CDC25B CENPO CLDN11 ID3 MEPCE CAVIN1 TRIB3 PTGFRN RSRC2 GLS DNAJC5 POLR3G TCF19 NBL1 TANC1 PPOX UBTD1 MAP4K2 MCM5 TRMT10C PHF13 RAMACL NEK2 USP40 NCAPG ADAT1 TM2D3 BMS1 CDC7 ASB2 LUZP1 FAM117B XRCC5 RARA B3GNT8 SH2D5 CKAP4 AMOTL2 TSPAN15 TUBA1C PJA1 DBF4B CRABP2 MTHFD1L SMIM13 ZNF385B NR4A1 LOC102724594 NSMCE3 CCDC167 TNS4 HSF2 SNX11 CARMIL2 FMNL1 ATP6V0D1 EPOP RNF144A CYTH3 KLHL28 LOXL3 SERPINE1 MEX3A POLD3 PPM1H CLDN9 CHAMP1 NOC4L ERCC6L PLD2 FLNA AACS PLLP GLIPR2 NUP37 CTNND1 SIPA1L1 POU4F1 PRC1 CDCA7 AIMP2 FEN1 ECHS1 C3orf52 CDC20 TUBB4B TMEM51 BRIP1 RAE1 B3GALNT2 HOMER1 SNRNP70 CCNE2 SPRY4 NTHL1 E2F3 RANBP1 RPUSD4 NOC2L NOM1 FSCN1 CTNNB1 ZFP36L1 NKX3-1 KCTD9 IMP4 UTP4 GALNT7 CCAR2 SGK1 SEMA4F RASSF2 LTO1 CHMP1A B3GAT3 TRAIP SEL1L3 OAS1 NDRG4 CDC45 LCOR BCR WDR36 KLHL36 USP13 NOL9 C8orf33 BEX3 MARS2 CDC42EP1 SOCS7 MRPL10 TP73 SLC37A2 WDR5 CPED1 RPA1 ZNF622 IPO4 ATXN1L RAD54L CCNB1 HSPBP1 CIP2A TBC1D25 RASD1 AMOTL1 ZFAND6 ZZEF1 JADE1 GLIPR1 ZBTB18 QSOX1 CDC42BPG SOX4 IMPDH1 STIP1 SLC6A2 NPTXR PKN1 LPP YRDC CCNF NUP62 PLXND1 WDR35 PRRC2B RBMS1 SNRPA1 FBXO45 MCAT FANCA NCS1 KIF14 ARID2 RCC2 HMGB2 TRMT2B MSANTD3-TMEFF1 PHRF1 GBP1 CPAP ATOH8 SMAD6 CCDC163 CEL MAD2L1 SLC4A3 ATXN7L3 KIF9 CTNNA1 RBBP8 GART RHBDF1 SDK1 DUT ENPP1 MAD1L1 FANCB KREMEN2 RBM14 PDLIM3 TLE4 CXXC1 SSH1 CNEP1R1 CSDE1 NKD1 PRORP ARNT2 SPARC REST RAD18 SCFD2 TNFRSF21 MIER2 KBTBD6 IL17D ADAMTS4 PRAG1 SH3BP4 ASB3 S100A11 HDAC4 PRDM4 PRKD3 FANCD2 LARGE2 STAT1 KRT15 COLGALT2 TRMT1 TNPO2 PXN VPS37B SLC2A1 NUTF2 GUSB TEAD4 TGIF2 CPNE2 SRSF12 PPP1R8 SFN CNTNAP1 ZDHHC12 H2AX POM121 POLRMT CTSV PLEKHH1 SGMS2 NKIRAS2 MLLT11 RUMY3 PAFAH1B3 PRIM2 KIF20B PEX11B SERPINE2 LUC7L2 TTLL12 CDK5 MACIR IPO11 DBR1 TTL TBC1D9 KCTD5 MELK ADAMTSL2 SUPT16H SLC8B1 FARP2 HDAC7 NETO2 ANLN PRR15L FDXR ENKD1 PEX12 CUL5 STMN1 EME1 RAP1GAP PWP2 BCL2L12 KIF21B SLC25A10 EMP3 EXOSC1 ZNF24 ZNF853 CENPF LMO4 URB1 GPX2 ATP9A MSH6 APOBEC3B KIF3A NECTIN1 THSD7A ZBTB7B ARHGAP40 STK39 BUD13 DBNDD1 DAPK3 BOP1 L1CAM XRCC2 SPAG5 INTS14 MAPK1IP1L VPS18 NKIRAS1 CKS1B SNX5 UBE2Q1 TNFRSF12A TIMELESS ITPA WDR83OS SLC25A26 BRCA1 FSTL3 MTMR12 MAGOHB ZYX CACNA1H UBE2T IFT81 ENO2 ALYREF RRP7A NOC3L ZNF783 POLQ BIK DUSP4 AKIRIN2 TOLLIP MYO10 PANX1 BIRC5 IGFBP6 MEP1A TNFAIP8 HES1 ARHGEF39 YWHAE STING1 AP5B1 ARAP1 ZC3H18 ARL4A KCNF1 DDX56 CLDN4 FAM193A CIPC MEAK7 EIF3A TP53I3 CPLX2 CRKL PLEKHG4 CCT8 LAMTOR2 CSRP2 ATXN7L2 SMC4 OBI1 EMC8 BAZ1A ANXA11 AARS2 EZR RFWD3 HIF1A HASPIN KLF11 EID1 TAGLN2 TAPBP SNRPB SOX18 THOC3 FANCG AMIGO1 ASPSCR1 WDR4 PGLS CCDC102A SLC61A1 HSPA8 TONSL SEMA3A SLC4A11 CLIC1 ZFAND3 KATNB1 BAG3 VOPP1 NALF2 DCBLD1 LYZ COIL RIMKLB PDGFB SPTBN2 DLGAP5 CYRIB CORO1A MUC5AC MED9 GTF3C4 TRIM21 CPOX VRK1 RALBP1 VAMP5 CDC25C GNAZ MCM3 WDR6 THRA KIF18B PAK1 MOB3A DNTTIP2 GRAMD4 APLP1 C5orf24 BUD23 SERTAD2 RGMB HSPG2 SAPCD2 URGCP MMP2 RNF145 EDF1 RNF19B ELOVL1 PROSER3 LRP3 B4GALT6 EDA PDCD2L NME1 NUDCD3 DNAJB2 POC1A HSD11B2 DNAJC8 KIF15 ZNF600 NPRL3 KIF23 ORC1 KDM5A KIF11 KRTAP3-1 TFDP1 CBX6 APRT MATN3 PLAU QTRT2 ZNF746 VGF RRP9 RTKN2 TTC9 TP53BP2 SYNPO ALKBH4 POLE2 DBNDD2 ZNF142 UTP3 NCAPG2 PAQR4 CDCA2 MYBBP1A TANC2 TYRO3 RPL34 DLGAP4 GPSM1 RBM4 KLC1 ZNF766 LAMB1 RAN PRIMA1 CHEK1 ENTPD6 IGDCC3 L3MBTL3 TMEM11 GEMIN5 BCOR CHD7 ARVCF CDK1 PHF20 CLP1 MSI1 CYFIP1 RFC3 HNRNPH2 AAAS RELT EIF3D ITPRIPL1 RBFA MLXIP DISC1 TWF2 FBXW9 ASPM E2F4 MYO1E KIF22 ARL6IP6 DNMT1 PPM1G GLTP COTL1 WRAP53 SUMF1 NUP93 NKRF MYH9 MT2A RGPD2 TMLHE CDCA8 OSBPL10 DHFR MMP23B RAB42 PLEKHH2 CCNB2 MRPS24 PPP1R14B ARF5 DENND3 DZIP3 LIMD2 SPINT1 TCF3 VAMP3 USP22 CDC6 DCLRE1B LGMN KANK2 MED17 CAMK2N2 CRYAB CCNT1 LHFPL2 SLC25A29 JMJD7 SMG8 RFC5 GAS2L1 ZNF711 LY6E CCNE1 GINS2 TTYH3 FAM110C NASP THAP4 ERRFI1 RPS6KA1 PEAK1 AP2B1 DIAPH3 ARHGDIA PABIR2 SPRYD3 ZBTB9 SREK1IP1 CEP20 ATF3 MCM7 NACAD KAZN TSR3 RHOB DDX23 CSMD3 WNT10B PES1 LOX CAPRIN2 INTS5 BYSL TWSG1 RACGAP1 CXorf38 NR5A1 ZNF43 RHOG BEND3 ADRA1D S100A6 HPS6 ZSCAN9 SEC23IP LGR5 JAM3 TNFRSF9 ZNF703 RNF138 PLEKHN1 MIDN RRS1 ISM2 POLA1 AKAP12 CCS EFR3B HJURP FMNL3 FZD6 KDM2B SRSF2 NFKB2 TMEM74B TRAF5 GNB1 EXO1 COMMD1 AP4M1 GPR157 DTNA FASTKD2 CEP152 STRA6 OGFOD1 RELB NKD2 CBX8 SLC6A8 CCND2 NUAK1 HMGA1 FIGNL2 CHAF1B NCSTN CDKN2C DOCK4 SEMA7A ACTG1 GTF2E1 ITGA3 MRPL58

Column: Table_4.xlsx-Sheet1-Common_elements_in_List_1_List_2_List_3
Caption: had the probability to be directly and positively regulated by IGF2BP3 (Figure 3A and **Supplementary Table 4**)  Venn analysis for genes in Supplementary Tables 1, 2 and 3 revealed that 700 differentially expressed genes in SC had the probability to be directly and positively regulated by IGF2BP3  Click here for additional data file
Genes (700): RELB PHF20 ATP11A EME1 PLCD3 PLSCR1 HDAC4 TONSL BYSL UBE2I LAPTM5 FBXL18 CCND1 BRI3BP SPTBN2 NOTCH1 KIF4A SH2D2A CKS1B SNRPD1 RBBP8 BUB1 SNRPB NKIRAS2 TACC3 SF3B4 GNL3L QPCT GPR137B PRR11 NOL9 PRIM2 CRKL YWHAH ASF1B SPHK1 GRWD1 MARS2 FOXM1 OSGIN2 MAP4K4 RAE1 ACOT7 CENPT RAD51AP1 BCL10 YARS2 PCBD1 S100A6 SPOCK2 ESPL1 GPR153 TMEM167A KIF18A TNFRSF12A TRIB3 DEPDC1 RAN WDR62 CAMSAP1 GABBR1 MSX1 CCNA2 UHMK1 PUS7 NDUFAF4 ANXA11 PKP3 PLK1 RAVER1 SEL1L3 CDR2L APC FBXO45 TICRR PTTG1 ODC1 CHEK1 OSBPL3 CDCP1 TTK PARPBP EXOSC5 SUSD1 BCL9L RAB42 FKBP1A ETV5 LHFPL2 NUTF2 CKB SKA1 TUBB SFN CDKN3 MTHFD1L MAD2L1 CENPW RIMOC1 TMBIM4 GTF3C4 MCM5 PXYLP1 ITPR3 BUB1B HSPE1-MOB4 SEC23IP SOX4 SMAD5 CCDC167 ELF3 MAGOHB MYADM IL17D STRA6 CDK1 KRT19 ITGA10 CDCA3 CCT3 GEMIN5 HOMER2 CDCA7 MCM8 E2F7 C12orf75 KIF11 PPP1R12A TRAF3 ARL6IP6 ECT2 TK1 TNFRSF21 APEX2 RAD51 BIRC5 POLR3G PAFAH1B3 ADAT1 KPNA3 BARD1 SEMA7A AGO2 BRIP1 TCF7L2 YWHAE ITGA3 PLK4 LSM14A RRM2 GRN NAF1 SLC4A11 RBPMS2 CENPE CRLF1 PDCD2L SKA3 APP NUP62 AFAP1 RANBP1 GINS3 BZW2 AQR MIDN PEAK1 DNAAF5 DYNC2I2 MYO1E EXO1 RNF138 ESCO2 PCNA CIRBP ABTB2 CAMSAP2 PAQR4 FANCD2 DLGAP5 CNNM4 SAPCD2 HSD11B2 SNRNP70 ITGAV THOC3 NCAPH UHRF1 EML4 TRIM37 VCAN PIK3C2B FJX1 KRT23 KIAA1549 LIMK1 OTUB1 SNX5 ZWILCH CXXC1 TPX2 DLGAP4 ORC1 RNF19B POLR1C NDC1 RBL1 RMI1 PRMT2IP TCF3 TAGLN2 LPCAT1 ZFP36L2 SGMS2 CLSPN SH3BP4 AURKA FBXO34 KIF20A ETS1 GPR157 IGF2BP3 TSPAN3 ARL8A BRCA2 BCL2L12 HSPBP1 AP1S1 DKC1 TP53 SPC24 LUC7L LYAR POMK EPPK1 SPTLC2 FAM117B PBK SMC2 EIF4A3 CMTM3 DTL MARCKSL1 NFE2L3 SLC12A2 ARL6IP1 KNTC1 ASAP2 STRIP2 PHLDA2 TMEM54 PANX1 FIGNL1 ADA HMGB3 ZNF695 MCM3 CCT5 PTAFR RCC1 ASPM RNPS1 SPDL1 RAP1GAP CD83 HELLS KPNA2 GRPEL2 POLD3 PITPNM1 TUBA1C SLC6A14 RFWD3 TMEM43 PGM2L1 CTSV PHF19 PTGES3 MT1E RMI2 NCAPD3 CENPF ANLN CEP55 RNASEH2A CDT1 NFKB2 SLBP RGS19 PTPN11 ARHGAP39 SSH1 BLM SHCBP1 CRLF3 MAP1S SPINT1 RALBP1 CENPK SLC27A4 SLC2A1 INIP NETO2 RAB31 WDR4 CHST3 RRP1B MSH2 MCM2 STIL CANT1 RRM1 HOMER1 ZYX MYBL2 ZWINT POLA2 CCNF SACK1D UBE2T AP2B1 RAD54L VOPP1 FBN1 CHAF1A NDC80 NME1 GOLGA7 OSBPL10 ZNF639 STAT1 RTKN2 DDIAS RNF144A CDCA5 ALYREF KRT8 HMGB1 POLE2 URB2 GPT2 TFDP1 EZH2 STMN1 HJURP TPM3 AUNIP NUP37 PRICKLE4 TROAP CTXN1 SMARCC1 E2F1 EIF2S1 TMSB10 KIF15 NAPRT CDC6 HES1 ZNF703 DYNLRB1 DIRAS1 B4GALT5 POLQ TUBB4B AIMP2 BRCA1 ARHGAP23 RASD1 GART ICAM1 RFC3 LATS1 FANCI OLFML2A E2F8 MMS22L PAK1IP1 AGPAT2 GMIP PRIMA1 CDC45 DIAPH3 NUSAP1 OAS3 RAC1 CPNE2 HAUS2 ATAD5 POLD1 ZNF385B GINS4 LAD1 UBE2C KCTD5 TMEM201 RBM38 PLEKHH3 E2F3 GTSE1 GINS1 IL27RA ABCC5 POLA1 RACGAP1 C4orf46 TAPBP TOMM34 OGFOD1 MCM6 BAZ1A CDK6 TGIF2 DCLRE1B RECQL4 CDKN2A LPP TTYH3 GPATCH4 RGMB KLF5 MTBP CHAMP1 TNS4 CRIM1 RAP1GAP2 TUBB3 GPSM1 RPS6KA4 RUMY1 MKI67 RNF43 LIMD2 AGAP1 HMMR ARF3 CLDN4 PRC1 SDC3 ZC3HAV1L MAP7D2 KIF23 UBE2N SBNO1 WDR76 MIF SPARC KRT18 RFC4 TUBA1B CDC5L TANC2 RHBDF2 MT2A SERPINE1 UBE2S HIF1A LYZ MELK RHOBTB1 MCM10 ZBTB9 ZDHHC12 POLR1G ORC6 TNFRSF9 CENPO LUZP1 GAS2L3 RNGTT MEST OTX1 ABHD17C CDCA8 USP42 RAD18 ZNF319 PTGFRN WDHD1 MIS18A NPRL3 BAMBI ITGA2 LOX SPC25 GNA13 LRFN4 ATP9A ZNF281 OIP5 CXorf38 CDK4 CDC7 SPA17 NCAPG2 ZFP36L1 PLEKHA2 LGMN PACS1 PA2G4 MND1 KIF22 CDC20 SLFN5 NFKBIE ARHGAP11A STX6 ALDH3A1 DHFR UBA1 SAC3D1 PRPF4 DBNDD1 HMGB2 FOXK1 CENPU FERMT1 KIF18B ENC1 TDP1 RPE POC1A KIF24 RAD54B RCC2 FMNL3 CENPH HS2ST1 RFC5 HSD3B7 MSN KIAA1671 DNA2 DSCC1 PMEPA1 SPRTN FSCN1 TRAIP KRT15 CDC25A NEK2 CCNE1 CDCA2 KIF14 NDE1 FAT1 TWSG1 KNOP1 BUD31 MMP14 POM121C RARA SERPINE2 CCND2 KDM5A REST TIMP1 IFITM2 RPL22L1 GNB1 CLIC1 MCM4 E2F5 NUF2 CEMIP FEN1 CENPM PKM SREK1IP1 IGFBP2 TOP1 MBOAT7 SNRPA NCAPG TTL TTF2 CHAF1B SLC39A10 ERCC6L TAF1B MGAT5 BOP1 GPX2 SMS WDR36 RPS6KA1 PKMYT1 DTYMK LY6E TPM4 FOSL1 CHD7 RHOG TMEM41A MSH6 EMC8 RTF1 CDC25C GLS PROSER3 ELK3 TRIP13 CTNNB1 CLDN12 CENPA XRCC5 MYH9 TCOF1 CDC25B XRCC2 DENR POFUT1 KIF2C CENPP FARP2 ZSWIM4 POLE3 TMEM127 S100A16 PPP4R2 KLHL11 MTFR2 PLA2G2A CCNE2 LMNB2 KIF20B CCNB1 SPAG5 CBX2 E2F2 AURKB DEPDC1B IQGAP3 INCENP GINS2 ZBED4 NUP107 PLXNA1 GDF15 GATAD2A TMEM102 TOPBP1 PPP1R14B PLEKHB1 MT1X SMG7 CENPI FIRRM SYNM S100A11 ACTG1 AGRN HMGA1 RHPN2 MYC DYNC1I2 TCF20 CSNK1G1 CDCA4 FOXJ1 MYL12A RIMKLB SLC25A32 CTHRC1 SASS6 IGFBP7 CCT2 MAPK1IP1L DDX21 STIP1 PTMA DTNA AGO1 TCF19 LMNB1 TRIM29 TNFAIP3 MROH6 TSPAN14 IGFBP6 YWHAB TIPIN MYEF2 ZBTB20 FAM111B CORO1A CCNB2 DCBLD1 HSP90AA1 IL32 CDKN2B LGR5 FANCA FGD6 PLEKHN1 TOP2A SMC4 CSE1L TIMELESS RCOR2
